Paper: PMC11253154
Source: Rummagene, which extracts columns of genes from supplementary tables. Genes are given as human symbols even where the study used another organism, and not in the table's order.

Column: mmc1.docx-1-Gene
Genes (12): SLC2A1 IL13 INS SLC2A2 IL10 GAPDH CCL2 MMP9 IL6 MMP2 VEGFA RIPK1
